Paper: PMC8554778
Source: Rummagene, which extracts columns of genes from supplementary tables. Genes are given as human symbols even where the study used another organism, and not in the table's order.

Column: v1.xml-Table_2-Unnamed_0
Genes (24): CD38, TGFB1, SREBF1, NFE2, NFE2L2, IRF2, MRTFB, INSIG1, CEBPB, MYOD1, MRTFA, PPARA, AHR, CFTR, CA4, AGTR2, OSM, HNF4A, PRL, MYB, IL6, SRF, GATA1, MTOR
